Source: Rummagene, which extracts columns of genes from supplementary tables. Genes are given as human symbols even where the study used another organism, and not in the table's order.

Genes (5): TAF1B, ABCC1, USP9X, TLK1, AATF
Column: btac240.nxml--Unnamed_2
Caption: **Table 1A**  Inhibitory targets (A) and activatory targets (B) predicted using the trans-disease method with completed dataActivatory targetsOLIG3IFNAR2NDUFC2FBXW7MECP2RPS6KA2SIRT1FOXO4PDIK1LMEF2CSETMARMYO3BTP53PPARGIL10BCR-ABLZNF384FLJ25006

Genes (10): NDUFC2, MEF2C, FOXO4, RPS6KA2, OLIG3, ABL1, SETMAR, MYO3B, ZNF384, PDIK1L
Column: btac240.nxml--Unnamed_6

Paper: PMC9235496
